Paper: PMC12127631 (part 10 of 12)
Gene lists read by software from the paper's tables and supplementary files (Rummagene). Names were converted to human gene symbols, whatever the organism studied; row order is not kept.

Column: mmc3.xlsx-13-gene
Genes (2206): ZDHHC14, TGFBR2, SNX19, ZNF254, SMC6, ZNF441, RAI1, UBE2Z, ATL3, PALLD, NLGN4Y, OSBPL3, ST6GALNAC6, CCPG1, EEA1, HEATR5A, FMNL2, ZNF627, TGFBR1, NR4A1, TFEB, ZBED1, TNFAIP2, C12orf42, ZNF10, NADK2, ATAD2B, PARP14, IRAG2, DNHD1, FXR1, RAD52, ADAMTS6, MRPS9, CYP20A1, PQBP1, CCNL2, LTA4H, IFT57, ZNF266, TIA1, APH1B, LCOR, PISD, TRAPPC11, REST, KPNA5, NR1D2, EDEM1, CBR4, ZNF639, GSE1, EPB41, MYO15B, EPB41L5, ADNP, HHAT, ZC3H8, JADE2, BCL2, SNED1, ARAP2, CPNE3, FARP2, ATP8B1, FAAH2, SPOP, IER5, ELMOD2, RP9, ZDHHC2, PIKFYVE, LARS1, C2orf76, CDK17, TAF5L, WDR44, PIAS2, TMEM268, IQCN, PIN4, ASCC1, FAM117B, ARID4A, LRRC8D, UNKL, ZNF875, ACYP2, CHMP1B, CCDC90B, EZH1, ZNF512, ANKRD11, ACBD6, ABCB7, ELK4, DNAAF2, BANP, AGO2, ARHGEF2, CFAP36, AXIN1, ZFAND3, EHMT1, HERC6, DCUN1D4, CREBBP, NR6A1, HTATIP2, ARID5B, SMAD5, ZNF141, MBTD1, SREBF2, NMD3, UVRAG, EHBP1, TIMM10B, ISCU, CLK1, VPS13B, CAMK1D, AKIRIN2, ABI2, CMTM6, NDUFAF7, DENND11, RAB5B, HDAC5, TMEM192, WHRN, KCTD13, FOXP1, HLA-DQA1, R3HDM1, FTO, IL7, MARF1, TYW5, ABHD6, C15orf40, UTP25, GABBR1, CNOT6, GARRE1, EAPP, STAP1, ZNF493, REL, FAM177B, MREG, TMEM163, SFMBT2, NIPA1, AAMDC, EFCAB5, SETD2, LUC7L, SBNO1, MEF2C, DHX40, NFKB1, CCDC69, MIER3, ATG14, B3GALNT2, GABARAPL2, MMAB, KIAA1328, PAFAH1B2, CD5, SGPP1, HIVEP1, SHISAL2A, ZNF302, FAM117A, CRIM1, MRTFA, NIN, USP6NL, RIPOR1, ZFP14, NDE1, TPD52, CRY1, USP34, RUFY3, TMEM267, LPGAT1, KAT6B, QSOX2, ZNF337, ST8SIA4, TRIM22, TRANK1, RFX3, HLCS, ICOSLG, IRAK1BP1, LYZ, TCP11L2, TXN, NIPA2, IP6K1, CKB, CSPP1, IDNK, CAST, MTPN, IRF8, MED12, IKZF3, MAP4K4, GRK3, PACRGL, MSMO1, SMAD3, URGCP, NSMCE2, BCL2L11, MIA3, ZNF253, PRDM4, RGS12, ANKRD46, CYB561A3, ANTKMT, UGCG, RHBDD1, INKA2, TRAF3, DUSP10, PRKD3, TRPM7, WDPCP, STK33, TLE1, ARL17A, PKD2L2, TMEM64, TNKS, SLC25A32, PRPF8, ALG2, LRIG2, MICAL3, GAPT, GATAD1, BPTF, ATP6V0E1, ITFG1, IQCB1, ZBTB5, GTF2A1, ITPKB, TLK2, CYREN, TASP1, RUBCNL, NEXMIF, RNF170, BCAS2, IMMP2L, ZNF22, LYN, AP5M1, TRIP10, EMC1, FLNB, RNF169, POLR2J3, ZNF626, TRAFD1, TTPAL, CEP95, ATP6V1A, APEX1, TAMM41, RAB2B, ZNF518B, KYNU, XRRA1, ABCC4, CHKB, ARID1B, ECPAS, GSN, GRINA, NABP1, SAMD8, RBM12B, SURF6, CDC42SE2, LANCL2, BSDC1, LRRFIP2, ATF7IP, TTC19, STXBP3, MOB1B, ZNF169, AKAP9, SLC7A11, PIAS1, CEP290, ANKIB1, CAPG, TSPAN31, PHAX, ZNF532, ZNF267, SENP2, CYSTM1, STRBP, MT-ND6, ARL14EP, TOR3A, USP11, DNAJC11, AFG2A, CD58, PLXNC1, TNS3, PARP6, DNAJC24, PLEKHF2, HDAC6, CCDC92, AASDH, UBTD2, TTC17, NLK, PIK3CA, INPP5F, SINHCAF, TFCP2, WASF1, ATL2, ZNF354A, ZNF248, LSR, LRRK2, TIMM44, LONRF1, SORL1, PARD3, ARIH1, USP12, PDE6D, EPB41L4A, SIAH1, AIM2, ZNF195, TOP2B, CXCR5, CYB5A, CD24, LHFPL2, CMTM7, ATP6V1G1, CLCN7, CHST15, ICE1, RAPGEF2, UGT8, CEP135, NBPF1, ANXA7, SPEN, ZNF81, ZNF460, ZNF138, PARP15, MARCKS, UTY, VOPP1, SUPT3H, FCHO1, DYNC2I1, RB1CC1, XXYLT1, COG5, BLNK, IRF4, ZNF844, CLCN6, TSGA10, DCLK2, GTF2E2, ZNF827, NPEPPS, ZC3H14, CCDC50, TBCEL, COG2, ATF5, RAPH1, RASSF3, NIPSNAP2, CHCHD6, NCOA2, RIC3, TMEM140, SMARCB1, RPAP3, DDX60, CLMB, RALGPS1, DSCAML1, ARHGAP17, ZSCAN5A, SMG1, PDE7A, SPECC1, PDE5A, UFSP2, ZNF251, ZNF544, CPEB2, BTBD7, VPS13C, PPTC7, RBM41, ZNF600, RAB28, FOXJ3, MGMT, PRAG1, MORF4L1, RIMOC1, KIAA0040, FBXO10, PRDM2, FXYD2, DMD, RBM28, NT5DC1, TRIM34, ZNF124, TNIP2, TULP3, NDUFA5, GORAB, SELENOO, RIOK2, SMCHD1, MCOLN2, ZNF197, FAM133B, RNF19B, RAB8B, TOX2, GRSF1, PIK3R4, ZNF638, ERO1B, TEX10, ZNF273, ZNF350, LPCAT1, MED13, AKAP13, PEX14, ALCAM, DLGAP4, RC3H1, HSPB1, ABLIM1, PTPRS, SP110, KIF13A, ZHX2, ZNF281, TSC22D3, GRK5, OSGIN2, MTAP, RDH14, LMCD1, ADAM28, SNRNP48, BRAF, PARG, SARM1, KRAS, GFM1, TBC1D32, ZNF701, ZFTRAF1, SVBP, NOC3L, RRAGC, DIS3L2, UBE2O, FMC1, PLEKHA1, FCMR, DPH6, UBE2G1, PRKRA, PAQR3, ACOT9, PRICKLE1, NREP, UBC, RNFT2, ATXN3, ZNF678, PIP5K1B, CCDC91, CERS4, YBEY, ZER1, LMF1, HLA-DRA, JUP, SEPTIN7, CD82, PATJ, TOB2, AKT3, ZNF709, METTL16, FNBP4, SOCS3, PLEKHA8, AVEN, ITIH1, CLIC4, MGLL, PDCL3, TMEM87A, TYW1, RABEP1, SYF2, ERBB4, INO80D, PPM1K, AFTPH, PRKCD, ZNF345, STRN3, ANKLE2, MIX23, MRPL40, GCA, NAA50, APC, EPS15, KTN1, SLC50A1, OCA2, COX20, CLMN, PELI1, ZNF263, ATPAF2, NCOR2, TMEM87B, IL13RA1, HMBOX1, TRAF1, TMEM50B, CHLSN, PDE8A, NKAP, CTSZ, SDK1, PPP4R1, KCNQ5, DCAF6, CLASP1, COMMD2, LRIG1, RRP15, TMEM205, ERCC6, STAG1, ATOSA, GTPBP10, RNF111, COL4A4, QTRT2, IFNLR1, CD55, TRMT1L, CHORDC1, DPYSL2, HDX, WDR70, ZNF721, MBNL2, MZF1, CD69, MYC, MTSS1, LRRC37A2, PMEPA1, AP3B1, YPEL2, EXT2, NR2C2, SH2B3, BRD8, YWHAZ, UIMC1, RMP64, CAMKMT, ZNF66, ZNF830, DPP9, CD46, DMXL1, FAM107B, SPIB, CASP7, GPR157, FAM171A1, AKAP8L, ZNF420, LSS, CCDC126, CPLANE1, RHBDF2, AFDN, CD74, GNA13, SQLE, SLC6A16, RALGPS2, KMT5B, RNF121, MAPRE2, RAB4B, INPP5D, ZNF33B, TIFA, KHDRBS2, TSPAN3, TTN, ASAP1, HOOK2, SECISBP2, HVCN1, CHD2, RAPGEF1, PIM2, ORC4, MKNK2, TNFRSF13C, CXCR4, PAWR, NPRL3, PLAGL1, KCNQ1, TCEAL4, TSC22D1, ODC1, NUDCD3, SLC7A7, NHEJ1, MAPK8IP3, UBR5, SPTBN1, CLK4, IRF9, HLA-DMA, KDM5D, FILIP1L, PCNP, ZNF814, HSP90AB1, UBE3A, P2RY10, ZNF551, LAP3, CHST2, PLD5, RNF103, IFT74, SVIP, EPHB6, HDAC8, SCMH1, ZNF107, RHEX, MTX2, FBXO21, PHEX, DENND5A, PHF23, ID3, RCN1, ESR2, NR4A3, C5orf15, HOOK3, NGLY1, DYNC1I2, RELB, DDX6, NEDD4L, RUFY1, SAMD9L, PLEKHO1, SBF2, PNRC1, KIF21A, GRN, TBL1XR1, SAMD1, UBA6, PSEN1, RAB9A, CHIC1, EIF1B, DRC9, DEMA1, PEBP1, RHOQ, ELP2, IL10RA, NBPF14, TCOF1, RUNX2, HABP4, AP1S3, ZNG1B, MTMR9, ACP5, RFX1, CTIF, ZNF217, CHD1, MRNIP, FAM234A, ASTE1, HPS4, PHC3, PRDX6, ZNF791, SLC7A6, AMN1, MYLIP, PIK3C3, HS6ST1, INSR, RERE, GXYLT1, ENSA, BMPR2, RUBCN, RBM23, KLHDC2, FBXO25, RPS6KA6, ZCWPW2, PRKCB, PPM1L, CTSH, MTCL2, CBFA2T3, SERGEF, ZZEF1, SAV1, VPS13D, RTCB, MAP1B, GNB1, FAM219A, TIAM1, RAB21, NELFCD, CCDC200, SH2B1, P2RX5, SMARCD1, GEN1, HDAC9, BOD1L1, IGFBP4, BTNL9, PRXL2A, CNDP2, CD79A, APOOL, PREPL, PHACTR1, PHF21A, JMJD1C, BBS9, GLYR1, DIP2B, TBC1D9, COL4A3, RASGRF1, EVI5, ST13, SEC61A2, GTF3C4, RASGRP2, KDM2B, UBXN2A, PKNOX1, RIPOR2, PACS2, SMYD2, SAMTOR, PDE4D, PWP1, GPR183, ST14, OTUD5, ZNF274, SIPA1L1, RNF220, OFD1, LRSAM1, NBEA, SPICE1, GNG11, RAB11FIP4, APLF, ZNFX1, RFX5, TLK1, NFE2L1, SLC39A9, GALNT1, SPDYE2, ACSM3, ZMYND11, USP13, MOSMO, TMX4, NSMCE3, RPP38, PXK, MAP4, WIPI2, NGDN, TGIF1, ZRANB3, SEC62, CDK2AP1, SQSTM1, ATP2B1, AFF2, GKAP1, CIRSR, STX17, SZT2, GLOD4, POU2AF1, SETBP1, NUDT9, TMTC2, ZNF569, SPIN1, MYO1C, TP53I11, RBM48, LONP2, ZNF680, TRAF6, PBX3, WDSUB1, PHACTR4, TTC21B, PKIG, ZC3H12D, PDLIM1, PTOV1, CSTPP1, INVS, CBX7, PUS10, LHPP, THAP6, RAMP1, ZNF738, MPHOSPH10, ARFGAP2, NAA25, NSRP1, MAP3K1, MAK, HGSNAT, BLVRA, HLA-DPA1, SUN1, KDM4C, CXXC5, ASB3, ELMO1, VEGFB, KDM3B, NSF, SERPINB9, IQSEC1, VPS41, ISG15, KANK1, ZMIZ2, DNAJC10, PTK2, DHRSX, DDX3Y, PLEKHA3, DAAM1, HLA-DRB5, ANKRD10, STMP1, ZCCHC10, SLC30A9, SMURF1, ENOX2, CYTIP, TRAPPC9, PCGF5, RNF115, ADD2, TTC27, THOC1, DDAH2, ARHGAP31, INTS6L, NCOA3, SPINT2, CCNH, CIITA, ERI3, TBC1D8, ERICH1, PARP12, PALS1, SP140, DYRK2, CSNK1D, CEPT1, SLC25A26, PEPD, TSHZ2, ZC4H2, PGGHG, SMARCA4, MAP4K5, TMCC3, CGGBP1, TAF4B, HDGFL3, ABCA6, TBCK, CDKL3, SCAPER, SURF2, RABGAP1, CLOCK, ZNF564, HNRNPM, EIF2AK2, ATF6, TEFM, GNG8, SELENOT, HSD17B7, TAGAP, SMARCE1, FMNL3, BIRC3, KLHL28, KLHL7, PALM2AKAP2, INTS12, PHF14, ALDH2, KDM1A, TRIM23, ANGPTL1, SERTAD2, BEX2, WWC3, SYS1, GSTCD, FADS1, POLD4, EFCAB13, METTL21A, STK3, ZNF397, GET1, NEMF, SMARCAL1, ZNF329, IFIH1, CCSAP, UCHL1, FDFT1, MAST4, CCDC171, SPIDR, EPSTI1, RAB11A, GRAMD1C, CNOT7, MAPKAP1, TESK2, ADGRE5, CLEC16A, ANAPC13, ATOX1, WDR81, MDK, GLS, CDK8, SIRAL2, DRAM2, ASH1L, FGD2, TTC5, FBRSL1, CEP83, SIK3, GGA2, TNFAIP8, GCNT2, ZNF611, STX18, CRADD, L1CAM, CNOT4, ZNF3, ARL6IP6, MGAT5, TMEM164, EML6, CHM, ZNF717, DDX18, RBM19, SPG11, GSAP, PELI2, SLC12A2, GOLGB1, AGO1, CDKN1A, FYTTD1, GOLM2, CCNG2, PIGG, MYO1D, CCNYL1, HSH2D, RAB29, INTS14, FBXO11, ZNF101, C17orf67, CHKA, ZNF566, SNAP23, FANCL, EXOC6B, TMC6, ADAM17, PPP3CA, ETV3, ZNF92, PARN, CD47, MAP3K14, WDR36, PIK3AP1, LARP1, SMAP2, HERC1, APPL1, DNASE2, TARS1, APOBEC3G, TMEM131, ISG20, ZBTB40, LRCH3, RPL39L, SKP1, GNB5, FARS2, MINK1, PLEKHG1, METTL8, SFMBT1, CYB5D2, SLC38A2, AGO3, OGFRL1, TLR1, DAPP1, RAB13, ZNF782, RNF130, CAMSAP1, EPB41L2, NUBPL, XKR6, ROR1, CUL3, TRPC1, SULF2, CATSPERG, DSE, MYNN, CREB1, WRN, PPP1R2, CAPN3, CDCA7L, KLHL36, SRPK2, PIP4P1, RRBP1, KDM2A, MGA, RSBN1, SMAD4, ZNF486, POGK, SIPA1L3, ZNF529, EEFSEC, PWWP2A, WDR4, CERS6, SYT17, SPATS2, MX1, PNPLA8, CTTNBP2NL, SEMA7A, DNAH1, POGZ, ZNF83, ATF7IP2, THAP5, USE1, ARL4A, TP53BP1, DOP1B, C18orf32, SYK, RRAS2, QTRT1, FNBP1L, STXBP4, STEAP1B, NR3C1, PLEK, ZNF75A, KIZ, CCSER1, TSC22D2, PHLPP1, TTBK2, LMBRD1, SNX13, GNB4, MUTYH, SPOPL, FAM13B, DARS2, NARS2, WDR19, LAT2, N4BP2, NFE2L3, ABCA5, UBE2E2, KCTD18, MICAL1, VCPKMT, ZNF226, CATSPER2, SPPL2B, SYMPK, FAM228B, CUL4B, TAMALIN, BCL3, IFFO2, NUDT3, SKI, ZNF140, RPL22, HLA-DOA, MAPK8, ST3GAL3, SCRN1, COA1, CHCHD3, HMG20B, ZNF490, PRPF3, CFAP97, ATXN10, SH3TC1, KLHL5, NOL7, HLA-DQB1, PLEKHA5, TUBB2B, EXOC4, PPP1R10, LUZP1, ZNF235, REPIN1, CDC37L1, UBN2, MDC1, TOPORS, ZNF43, GNPDA2, XAF1, BTG1, SMU1, SVIL, BMP2K, KANSL1L, HLA-DQA2, BACH2, CEP120, MTREX, SPPL3, CLEC17A, SSBP2, TDRD7, MRRF, SEC31A, ZNF439, ARHGAP44, BRD3, TRIM8, ARHGAP24, RUFY2, DNAJB6, TMEM38B, CYP51A1, MSRA, CEP112, FBXW11, ZNF766, PPP1R15A, KIF27, SGPP2, STX7, TUBB6, IFNGR2, HLA-F, CEP162, EFCAB11, ZNF91, PPFIBP2, CLASP2, KLHL6, ABTB2, ZNF585B, PLEKHA2, SGCE, RAB12, WEE1, TNIP1, ST3GAL2, POU2F1, HSPA4, TBC1D9B, PON2, NTNG1, SCAMP1, ANKRD33B, DTWD1, DRC8, ZDHHC17, GTPBP1, TARS3, RASGEF1B, NDUFAF2, ZNF428, SYNGR2, CALCOCO1, UBR4, MX2, NOL4L, ANKAR, GSTP1, BTN2A2, SLC49A4, ERCC4, GNAS, TBL1X, SLC25A29, TRIO, CROCC, RALGAPA1, PLEKHA7, AHCYL2, PTPN1, CTC1, BCAS4, SLC37A1, MSR1, KDM4B, EPM2AIP1, IDH3A, ZNF160, CABLES1, RIC1, AGPAT5, SEL1L3, METTL25, FAM76A, IL3RA, ZMYND8, RHOC, MFN1, IFT20, SRD5A1, IP6K2, PNO1, NBN, RBM38, DLG2, KRCC1, ZNRF2, BCAR3, RNF5, ZBTB44, SLC15A4, SLC38A1, N4BP2L1, CHMP4B, TAF7, JADE3, EMP3, TCF4, CCDC28B, ECE1, TMED8, UTP6, MANBA, ILKAP, TATDN3, TSG101, ZNF33A, SLC9A7, OSER1, UTP20, SYNGR1, LY75, KRIT1, SHOC2, SMYD3, TBC1D22A, USP54, MAP2K5, MEF2D, GNG7, ZFYVE26, SEPTIN11, ZNF431, IL21R, PNISR, AARS1, ZMYM6, ZNF480, SPECC1L, TGIF2, BET1, UPF3B, MOSPD2, SEC61B, RNF145, FIG4, WNT2B, PIGP, SMARCC1, KIFAP3, ZNF44, WDFY4, FASTKD2, ZNF621, SCAF11, ANKMY1, FARP1, NEK1, TRIM16, TENT5C, MORF4L2, ZNF562, C3orf38, ZBTB17, ZNF804A, CD40, PSD3, E2F5, MYO5A, AGAP1, PLGRKT, LSP1, WDR47, MEX3C, SLC35E3, CDK13, SLC35A1, MFSD11, DDX27, TCEA1, CARMIL1, DDX5, PLAC8, PINX1, NUBP1, FOXK1, ZKSCAN8, TCF3, ARID3A, NUDCD1, PDE4B, CSNK1G3, ZNF407, SP100, DDX31, FBXW4, HOMER2, STX2, BLK, ZNG1E, CNN3, MAP3K2, TSPAN33, WASHC4, VAV2, KLHDC10, CASD1, FSD1L, BICRAL, GFM2, BDP1, CCL22, DCAF8, ZFAT, NEO1, KLRK1, CBX1, AOPEP, CHD9, ZNF789, LMO7, DYNLT3, HBP1, ZNF32, EZR, GOSR1, CCDC88A, PPP2CB, ABL2, ZFY, SLC41A2, SCOC, NFKB2, USP24, ZSWIM7, ARL2BP, CCDC112, POLR1C, HACD2, SH3PXD2A, NR4A2, CNKSR2, GALNT10, TNPO1, ULK4, CLASRP, ESF1, GPR137B, TSNARE1, GTF2IRD2B, IDS, CPEB4, PIK3C2A, PDCD4, GPBP1, HIPK2, RILPL1, DENND5B, NCOA7, AP1B1, PLEKHM3, CAPN7, NEK6, CBX6, HMG20A, TMT1A, ZNF461, ZNF675, ITFG2, USP22, NDUFAF6, IPO8, BCL2A1, NOPCHAP1, FER, RNF141, SC5D, AMFR, ZNF821, EPC2, KMT2E, CNR1, AVL9, TRIM5, PDE4DIP, TXNRD1, APOBEC3F, RAD9A, MTERF4, PCF11, SNN, NAGK, ZNF586, CLCN5, RYK, SESN3, YPEL3, LYPLAL1, CREB3, ZBED5, DTX3L, SLC44A2, PIGL, ANXA6, MNDA, CDIN1, DTNBP1, BCL2L13, STRADA, MRPL1, CARF, PPP1R16B, JMY, NBPF12, NRP2, TSTD2, MEAF6, ZNF506, WDR11, ATRX, FADS2, SAMD4A, DMTF1, ARFGEF2, UST, BASP1, ZNF85, SIDT2, AKNAD1, HERPUD1, RHOF, DENND4A, FAABTP, PIM3, KSR1, CEBPZ, TNRC6B, USP45, RHOH, FNBP1, ZBTB20, RHOB, GRIP1, CNPPD1, COL19A1, SERPINF1, BBX, MTOR, RRM2B, YPEL5, NIPSNAP3A, HELQ, USP53, INPP5A, INTS3, PMAIP1, VPS35, RFFL, PCMTD1, PHTF1, SART3, ATXN7L3B, ADI1, ELP4, DISP1, SPAG1, MRTFB, ARHGAP12, UTP3, LARGE1, CHML, DYNC1LI1, INO80B, BANK1, RABAC1, HLA-DPB1, BCL11A, TP53BP2, OGA, RABGAP1L, FLOT2, MED13L, IRAK2, KLF2, CLIP2, MS4A1, TRAF2, WHAMM, HECTD4, SLC25A43, LRP10, ZCCHC7, ZNF322, ING4, CHMP7, CTNNA1, CUL1, TCF12, SEMA4B, PUM3, KPNA4, ZNF737, PRCP, INSYN2B, ATG10, TANK, HMGN4, GTF2H2, TNRC6A, TMCC1, MBNL3, VRK2, FADS3, ZNF790, CNR2, RABEP2, OBSCN, PBXIP1, RAB2A, ALPK1, SECISBP2L, NFKBIE, MAP3K8, ABCB10, CECR2, KRABD5, RMC1, CRACD, THUMPD1, SLC25A53, TATDN1, DOP1A, IFNAR1, F11R, MCM5, USP47, CDKN2A, LDLRAD4, RSF1, GOSR2, GOLIM4, ADAR, AFF3, TNFRSF10A, ZNF567, NPIPB4, CCR7, ZEB1, RAB3GAP2, UBXN7, ANKRD13A, KANSL1, TPST1, WDTC1, ZNF264, IRF5, FKBP4, CWC27, XPC, RRAGB, NINL, GM2A, BCL7A, EEIG1, CREBRF, EIF2B4, TNFAIP3, ULK1, CD79B, RMND5B, RAB3IP, BICDL1, CHD6, TMLHE, SCFD2, RPRD2, DRAM1, C1orf159, EEIG2, DHTKD1, ALKBH1, MORC2, TES, WASHC2A, TP53INP1, TMEM14C, RNF214, ERGIC1, ZNG1A, ZFP36L1, ORAI2, GPR132, SWAP70, WASHC2C, EBF1, TRIM4, ATP10D, JAZF1, TRAF4, FRMD5, C11orf58, CDR2, ZNF736, MAP9, AUTS2, EP300, CEBPG, SNX25, SMIM20, ZNF84, ZBTB46, TRNT1, MTFR1, SLC60A2, WDR33, SKAP2, HSD17B11, RPS11, TESC, SPATS2L, UBE2F, LYSMD2, MED14, TLR10, NUP160, CELSR1, RFTN1, SLC35A5, AMZ1, ARSB, POGLUT1, SLC24A1, SLC7A6OS, SLC35F5, ABR, TRIM44, RNF41, NRIP1, PAX5, TRIM52, AIDA, UNK, CD37, CSGALNACT1, INTS9, LRRK1, NBDY, ZNF100, PLA2G4C, COPG2, DHX36, TMEM120B, CDYL, CD2AP, EIF4A2, FBXW8, TRA2A, PHKB, SUCO, OSBPL10, KLHL24, SKIL, SPAST, ELF2, IFT43, ZNF516, ARL8B, SETDB1, ATXN2, NAF1, DNAJA1, CYTH2, CFLAR, RPS27, ANK2, TIMMDC1, ZBTB18, ARMC9, TMEM131L, FCHO2, CYTH1, NUP88, HSPBAP1, AP4S1, ZNF565, TTC7A, NAV2, ST6GAL1, FOXRED1, RASSF2, H3-3A, HIBCH, MALT1, TRIM38, NADK, MBOAT2, ZXDC, FBXL20, GALNT2, ABL1, ITSN2, GOLPH3L, PRKCE, VAT1, ANO10, AFF4, CDC42BPB, COX17, SSH2, AK9, SOD2, IGF1R, GNA12, NSA2, MFSD12, AGBL5, IRF7, ANO6, GPR160, TMEM260, COBLL1, BEX4, SS18, NR1H2, ST7L, CCDC174, TJAP1, KIAA1958, CYFIP2, FCF1, LAMC1, TOMM34, FKTN, TET3, WARS2, EAF2, BID, POT1, SLC35E2B, IGFLR1, DCK, SLCO5A1, CHD7, SCIMP, NBPF11, TNPO3, ABCA7, TFRC, MORC3, SLC35D4, BMAL2, CYP2R1, KPNA1, ARRDC3, GANC, RIPK2, SMAD7, ARL5A, SIAH2, IFT52, RCL1, TRAF5, ETFRF1, APP, STRIP1, RPRD1A, ARRDC2, SMIM14, CUX1, SRRM2, KDM6B, TBC1D12, ZNF383, SIN3B, SETX, ZBTB10, SNX2, NCOA5, PWWP3A, NFKBID, TBC1D19, IWS1, STAT2, MAT2B, TASL, PATL2, MIA2, KHDRBS3, SNX9, FAM135A, ACTR3C, ABRAXAS1, SPPL2A, NFKBIA, SRFBP1, MSANTD3, TMEM62, MPZL1, TMA16, C8orf33, AP1AR, MTMR4, SPTLC2, TRRAP, DHX9, EBAG9, ARHGAP10, OTUD6B, LCORL, ZNF682, RASGRP3, CYRIA, ZBTB24, SLC35H1, SLC30A5, MTHFR, WDR41, CNPY3, ARPP19, NUB1, TMEM134, TMEM243, STX5, ZBTB21, P2RY8, DAPK2, EXOC5, SLC25A13, PCNX4, CD22, HMGN3, ATP11C, PHLPP2, MSANTD2, SUDS3, MED19, ADAT1, WNT10A, DCAF10, BTK, RGS1, FGD4, CCND1, MYO9A, ZSCAN18, NIBAN3, RPS6KC1, AMPD3, APIP, WDR48, TBC1D1, DOCK7, MRPL39, TRMT61B, ZNF770, RAB11FIP3, TRADD, ELK3, KLHDC4, ARL13B, NFKBIZ, OXNAD1, ZDHHC21, MRPS27, ZNF7, RGS7, MAGED2, PGM2L1, EIF1AY, ZNF362, BCL6, SCAMP4, DOCK10, HLA-DRB1, VEZT, GALNT7, CLPTM1, TTC3, EXOC2, XPNPEP3, LRIF1, MARCKSL1, MAP3K13, GPR137, NFATC1, GAB1, HMGCS1, KLF11, TUT4, ZNF426, ZFAND6, RCSD1, LRRC37A3, BOD1, NGRN, POU2F2, ANKUB1, TOGARAM1, MRPL20, STK4, ELMOD3, TJP2, RAD17, ANKRA2, MOB3A, NPIPB5, ZNF587B, MTHFS, PTRH2, TUG1, MED21, SLC22A23, ALOX5, MYH11, PRPF40B, MAGED1, USP9Y, UMAD1, FCHSD2, DCAF17, TRIP4, LY9, ZDHHC13, ZNF429, SLC9A9, NFAT5, CD70, BTG2, CMSS1, SNX8, PLCL2, ITCH, CTNNB1, VPS50, STAT6, ZMYM4, A4GALT, ALDH5A1, BICD1, ANGPT2, DNAJC16, ZNF765, ZNF585A, MACO1, ZNF568, STK17A, TRAK1, VIRMA, BLTP3A, CCDC191, SLC15A3, CBFA2T2, KLHL20, PRXL2C, CHPT1, ACAD11, RILPL2, FOXO1, HPS5, ARHGAP5, RAB3GAP1, USP40, NMT1, CEP350, ETV6, DUSP5, PAIP1, DHRS7B, WDR73, PEAK1, DUSP22, NLRC5, SNX29, BLOC1S5, ABHD12, MICU3, ENTPD1, BCAS3, CEP68, METTL15, LYST, MAP2K4, PEX1, JUND, GATAD2B, MCPH1, ALKBH4, LARP7, ERC1, DDIT3, KLF6, PEA15, NARS1, IL4I1, R3HDM4, IRF2, TUBA1A, CLCN3, TENT4A, MEF2A, HLA-DMB, SLC35B3, TYMP, ARL17B, BMERB1, ZFP90, ZNF780B, DIPK1A, SLC52A2, CUL9, WARS1, ELOA, XYLT1, ZHX3, SH3BP5, ZNF846, LYRM7, ATR, H6PD, KLF7, PACS1, FRS2, PTGIR, RAB30, FAM53B, ZNF24, MTR, NETO2, GNPTAB, ALMS1, SOS2, BRMS1L, SYPL1, ZNF146, KATNBL1, UBE4B, CD83, DNMT3A, RIMKLB, LARS2, DIP2C, ZNF260, GPX4, LMBR1L, QRSL1, PRKRIP1, SYNC, RMDN1, SMARCA5, CASK, TBC1D17, ZBTB1, FBXL17, SWT1, COMMD1, GTF2I, TBC1D5, OPN3, POLM, SLC25A25, NOTCH2, SNX11, TOP6BL, PLCG2, APPL2, CDK14, RXYLT1, NUAK2, RESF1, SLC2A6

Column: mmc3.xlsx-14-gene
Genes (1439): SLC50A1, ANKRD39, NHERF1, CCNB1, ABRACL, RPL4, CD3D, SKA2, EEF1G, PLK1, CD320, VMA21, TRAPPC6A, SRSF3, EMC9, RBCK1, UQCRB, NSMCE4A, MYCBP, AHSA1, IKBIP, TUFM, EBP, MRPS11, PMVK, NUDT5, UBL5, EEF1A1, SSR3, IER3IP1, MGST3, RPS26, COX8A, LTB, APOBEC3C, NTHL1, NDUFB1, FAM162A, RPS20, LYAR, SSBP4, CD52, KNSTRN, EIF3E, EEF2, PDAP1, SDHD, KPNA2, PGM2, NUF2, COX14, MICOS10, NIFK, MAZ, MCM4, TZMP1, PRDX3, SIT1, TLE5, CHCHD10, PSMA3, CALM1, PGP, SRSF7, MRPL27, PPP1R7, EIF4A1, DYNLT2B, SDHB, BRK1, RBX1, BST2, NKG7, DCXR, SNRPD2, RPS3A, RFK, COXFA4, HNRNPA2B1, TEX264, LSM4, TIMM13, PCNA, ALYREF, RHOG, ATP5MC1, MCM5, NDUFB2, RNPS1, LLPH, COA4, FTL, MRPL11, PIM1, ATP6V1G1, RAD23A, ST13, TESC, BUB3, POLD2, HLA-F, NAGK, DYNLRB1, SDHAF3, SLBP, ATP5F1C, SGO2, COX4I1, PHPT1, APOBEC3G, UBALD2, TSR3, KRTCAP2, RPS8, BAK1, YWHAB, TMEM126A, EIF4E2, PPP4C, NUTF2, RPS14, HNRNPH3, TMEM141, DDOST, RPS17, RPAIN, SMIM15, DHRS7, YWHAQ, BBLN, LIME1, FDPS, CISD2, PSMB5, HPF1, RALBP1, DGUOK, PDCL3, CCT8, COX6C, CDC26, CHCHD7, LAT, PSMB3, NDUFA3, TXNDC9, SLC25A5, MRPS23, PDCD2, PAIP2, DMAC1, MMADHC, TRIR, CFL1, STMP1, ARPC1B, BIN1, RPL39, GSTK1, OSM, FAM89B, H3-3A, EIF3K, MTFP1, RNF5, PHF5A, SEC11C, STN1, PPDPF, CORO1A, PLEKHJ1, PTTG1, MRPL15, METTL5, CENPF, NDUFB9, REEP4, HDDC3, ITGB7, HLA-A, NDUFS8, EMG1, NDUFA9, ARHGDIA, CCNA2, TOP2A, RPL24, GUK1, MTCH2, FIBP, CNIH4, SAP18, HNRNPD, RRP7A, RPL17, SURF1, ATP5F1B, RNASEH2C, MYL12B, ALKBH7, NPM1, POLR2L, MAGOHB, BACC1, TAGLN2, ISG20, NUCB2, C1orf122, SEC61B, STX4, TMEM18, NDUFAF3, LAMTOR4, MCM2, PAGR1, LIMD2, GNAI2, GRHPR, B2M, CISH, CCND2, NDUFB6, PDCD5, PSMA2, MDH1, RPL35A, TALDO1, SNRPG, APRT, MRPL55, MRPS21, PHF19, FXYD5, TBCA, SSNA1, PRELID3B, RPA3, UBE2V1, SNRPD1, CEP55, KGD4, NDUFA7, ERP29, MITD1, COX20, SNX17, MYL6B, DLGAP5, YDJC, PSMD13, RPL23A, DNPH1, BATF3, MRPS12, ZC3H15, NSA2, SKP1, CAMLG, NAA20, RPL3, AP1S2, NOSIP, COMTD1, COMMD4, H3-3B, GYPC, PSMG1, RPL10, BUB1, RBIS, FRG1, DNAJA1, SNX5, RPP25L, MRPS17, RPS2, ATP5IF1, CIB1, ALOX5AP, POLR2H, C9orf40, UBE2I, MED10, CDK1, PRR13, UQCRQ, PHB1, EXOSC3, RPL15, REEP5, BLOC1S1, FABP5, SLC27A4, UBC, SELENOH, TMEM160, GTF2A2, EIF4A3, HSPA8, RNH1, TMEM109, OAZ1, NELFE, NAA38, TMPO, TYMS, KDELR2, GPX4, PLGRKT, AKR1A1, SSU72, ARPC2, RAB5IF, CD8B, HLA-DRB1, PUF60, UBE2C, SUMO3, SET, DSTN, FAM32A, TXNDC17, MRPL37, EIF3G, STRAP, GMFG, GAR1, UXT, RNF126, RPL11, ANXA5, TAF9, MRPS10, COTL1, CWC15, PSMA4, ACP1, HMGN1, PRDX6, CUTA, DKC1, SNRPD3, PPID, SPCS2, HIRIP3, RAC1, TIPRL, SNRNP27, MYL12A, SELENOK, ABI3, RPL19, ABHD17A, PSMG4, HNRNPDL, TAP1, RAD51C, GSTO1, NDUFA6, MRPL39, UBE2M, ACYP1, IFI27L2, CALM2, IER2, TMED9, NDUFA2, TMEM230, RPL7, SH3BGRL3, RPS25, NENF, SNRPF, SLC2A4RG, NHP2, CAP1, TIMM17B, VPS28, TOMM40, TRIAP1, EIF1B, TPI1, CCT4, DESI1, GLA, UQCR11, RGL4, MRPS14, RPL36AL, RPS19, CENPA, MRPL12, PSMD3, AK6, AP2S1, CLTA, PTPN6, ORC6, SELL, MKI67, MRPS7, GABARAPL2, MRPL40, PCBD1, NCR3, C1D, TMEM238, GIMAP7, CKS2, ISG15, ARPC5, MZT2A, PYCARD, POLE4, COX6B1, SELENOW, EMP3, RPS24, RPL9, TWF2, EBPL, PEBP1, EBNA1BP2, POLR2G, RPA2, CXCR3, RNF181, PPIB, HIGD1A, UQCRC2, ABT1, TPRKB, PET100, KDELR1, MRPS24, PSMB8, PPP1CA, WDR54, PPA1, LSM2, NDUFA11, MT1X, HDAC1, TRMT10C, CHMP4A, PRC1, UBE2A, CACYBP, MYG1, TMEM219, SUCLG1, DPY30, ADH5, RPS27, PGAM1, SNRNP25, HMGB2, FKBP1A, DCAF13, PFDN6, CD99, GLRX5, FKBP11, RSL1D1, DNAJA2, ECI1, VPS29, GET3, UBL4A, ZNF593, C9orf78, RAN, PHGDH, ITPA, PYCR2, MRPL16, MTLN, CKAP2, SIVA1, CEBPZOS, LAGE3, HSPB1, SRSF9, MRPL57, DAD1, MRPL13, NOL12, TRAPPC2L, CD2BP2, STIP1, RGS10, SRP9, ANP32B, SNRNP40, UFC1, XTBD1, CLTB, UQCC2, CTSH, TAF10, TRAPPC1, PFDN5, HLA-DPB1, PGK1, RASGRP2, PARK7, NUDCD2, CDKN2D, PPP1R35, CYCS, MRPL18, ARL6IP4, TIMM8B, RANGRF, HSPA5, TMA7, LSM10, GALK1, RPS11, GNB2, CD7, FDX1, SGO1, TOMM22, ETHE1, BTF3, COX7A2, SH2D1A, MALSU1, VBP1, ZCRB1, PIH1D1, EEF1B2, ZWINT, PSMB4, CD3E, HLA-DMA, GLO1, NDUFA13, HSBP1, EIF3I, NDUFS6, TMEM223, ASF1A, EIF1, UBB, MZT2B, POP5, TNFRSF4, EDF1, VDAC3, RPSA, ATRAID, MRPS16, PTMS, ELOC, HNRNPR, SS18L2, MRPL2, FH, NOB1, ETFB, RFC2, IDI1, EIF4EBP1, ARPC3, POLR1D, PARP1, PNP, CCDC59, C1QBP, CYP51A1, LSM3, NDUFS2, MVD, SH3GLB2, HDGF, COX11, SMC2, NEK2, PRDX5, EEF1D, LAMTOR2, HDDC2, NOP16, REX1BD, NUDT21, DHPS, MRPS26, ITGB1BP1, NOP53, CEBPB, C12orf75, PPP1R18, WDR83OS, COMMD3, IDH2, SSRP1, PTRHD1, HNRNPA1, NDUFB5, NDUFAB1, TMEM258, FUT7, VDAC2, NDUFA8, ECHS1, NME2, C19orf53, COX5B, NT5C, MIS18A, CRELD2, MRPL46, MYL6, EFHD2, SSR4, RAB8A, CUEDC2, GRK2, GADD45GIP1, RPL7A, RPL18, MDH2, CCT2, UBE2T, MFNG, NDUFB10, LSM8, COMMD7, MRPL43, CISD3, SHMT2, H2AJ, GRPEL1, EID1, OSTF1, TOMM5, CD8A, TMEM147, HAUS1, XRCC6, HINT2, DOK2, ATP5PO, RAB33A, RPL8, NANS, NAA10, E2F1, RPL37, CYBA, SMC4, CHCHD5, MZT1, NDUFV2, RPLP2, EMC4, ESD, MRPL3, PSIP1, DCK, KIF22, COPZ1, JAGN1, PDIA6, RPL13A, ATP5F1A, NSMCE1, SNRPA1, CYC1, CENPU, NDUFB11, RPL38, NUCKS1, TUBA4A, PPIH, RNF7, GSDMD, CARHSP1, PSMD4, BSG, TMEM14B, TPM3, C17orf75, PMPCB, CCDC124, FKBP8, BRIX1, IFI35, MRPL22, RPL10A, RPS27L, SEC61G, RPS15, GBP1, RPS9, ANP32E, MSMO1, CKS1B, MTPN, DDX39A, DCUN1D5, ELOB, CHCHD1, RPL22L1, RBM3, ANAPC11, HAUS4, HPRT1, MRPL23, CDCA7, TNFSF12, YWHAE, UQCRFS1, MIEN1, DPM3, RPL36A, TSPO, SEPTIN1, PRDX2, GPN3, RABAC1, NABP2, SNRPC, TXNL1, IFI27L1, HMGB3, TDP2, CDT1, AIP, HMGA1, NDUFS7, PRIM1, CCDC34, UFD1, NDUFA1, BIRC5, CNBP, TXNL4A, SEC11A, DDA1, FMC1, RPS19BP1, PGLS, CKLF, ZNF706, BOLA2, FBL, TOMM20, ASPM, PSMB9, EMC6, ZNF511, RPL32, SUMO1, C11orf58, HMG20B, HEBP2, MCM7, YBX1, TMEM14C, TMEM106C, ACTB, MAP2K2, SOD1, CD81, TEX30, RNASEK, SSBP1, PIN1, ANP32A, RTCB, SERF2, JTB, PA2G4, ITM2A, COX7B, SMDT1, DCPS, NXT1, IFITM1, DUT, MFAP1, ADRM1, SRM, NDUFC1, HMGB1, ATP5PF, DCTN3, TOMM7, MXD3, BABAM1, GAPDH, CSTB, RPS13, LSM6, PSMD6, ATP5F1E, TTK, SOCS1, COX16, S100A10, RPS7, ACTG1, H2AZ2, MAGOH, RPL29, EIF3F, TPT1, CLPP, CD48, DEK, BOLA3, PRDX1, UBE2N, TPGS2, HNRNPA0, CENPX, PDCD10, GTF3C6, CCT6A, LRRC59, COPRS, TSLIG1, RUVBL1, AIMP2, PSMC5, CLIC1, SLC25A6, IMP4, GFUS, EIF5A, MPST, RPL37A, NCOR2, HAX1, PSMD7, AP1S1, ANAPC15, SERBP1, HINT1, TMSB4X, MRPL14, MRPL4, RPS12, NDUFB3, USF2, IDH3G, CISD1, UBE2V2, BATF, RACK1, MPLKIP, POLR2J, FTH1, C22orf39, SKIC8, PSMD2, ATP6V0B, ADISSP, C12orf57, MOB1A, ELP5, STMN1, GEMIN6, CDCA8, RPS3, NDUFAF4, PSMG2, NICOL1, DPM1, SNRPA, PTGES3, FAM174C, FEN1, CDC123, PAFAH1B3, MRPL41, CDKN3, NCBP2AS2, TUBA1A, MRPL54, THOC7, VDAC1, PKM, ATP5MF, RBBP7, TECR, MRPL35, RPS4Y1, TMEM167A, RPS29, SLC75A1, CCDC85B, LCK, TUBB, HMMR, UBA52, ACAT2, SRI, SRP72, MRPL51, VIM, DNAJC15, PCBP1, MCUR1, NUDT22, ORMDL2, IMPDH2, NUBP2, GCHFR, TIMCC, POLR2F, RPL21, PDCD6, GRK6, GCSH, HNRNPF, TCP1, S100A6, PXMP2, SPCS3, PPP1CC, TUBA1C, SERP1, RPL34, COA3, NAXE, MPC2, MRPL34, RNF167, HSPE1, RPL27, RPL30, MRPS2, NTAN1, UQCC3, EMD, UQCR10, RPS27A, VAMP8, CDC37, IK, RPS15A, COMMD8, UBE2L6, GLRX, RANBP1, RHOF, NIT2, ODC1, KIF20B, RPL22, MRPL20, TRAT1, RPL39L, RAC2, ZNHIT1, NACA, MRPS33, PMM1, YWHAH, GGH, POMP, CENPN, SCOC, GSTP1, MCTS1, SUPT16H, PSMC1, LDHA, RPL14, ROMO1, RPL35, PDHB, TMA16, GTF3A, S1PR4, LDHB, NDUFA5, HSD17B10, PPIA, RBM17, SMIM26, MTX1, RER1, POLR2I, RPS5, SPAG7, CALM3, HTRA2, KRT10, IFITM2, AKR1B1, TRAPPC4, CDC20, MANF, SPCS1, MMAB, CENPW, ATP5MK, RPL18A, MRPL32, MRTO4, NDUFA12, ARF1, GNPDA1, TRMT112, LGALS1, TMEM97, RPS4X, RRP36, TRAPPC5, GTSE1, ATP5PB, BAX, SRP14, OXLD1, ARL2, MRPL38, GPSM3, CENPM, P4HB, STING1, GZMA, CHEK1, SNRPE, COX17, AP2M1, EIF1AX, CHMP2A, PDZD11, PFN1, CRIP1, COX5A, NMI, COA6, RPS16, KLF2, TROAP, ATP6V1F, RTRAF, PTP4A2, POLE3, CARD16, HSPD1, RFLNB, NUDT1, RWDD1, ARF5, RPS10, RAD21, MLF2, PCLAF, RPS21, PRDX4, CCDC25, GABARAP, PPP1R14B, NDUFB8, GINS2, CNN2, EIF6, SLC25A11, PSMA6, IFT25, BZW1, NDUFC2, CCT3, HMGN3, PSMB7, MRPL50, TMEM256, MT2A, COPE, APEX1, VAMP5, H2AZ1, CDC25B, DGCR6L, METTL26, PSMD8, PRELID1, SRP19, UBE2S, EEF1E1, SRSF2, TSR2, COPS6, TIMM9, DBNL, NDUFV1, CHCHD2, DNAJC9, MED30, NOP56, TK1, MAPKAPK3, ARPC5L, MIIP, PSMG3, COX6A1, IL32, OSTC, RGS19, NUP37, RUVBL2, SNU13, NME1, CDK2AP2, CDCA3, RBFOX2, MICOS13, PRMT1, CYB561D2, AKR7A2, MRPL58, UQCRC1, IAH1, SDF2L1, HOPX, TMSB10, CDK4, ITM2C, UBXN1, SLC1A5, COX7A2L, CDC42, FIS1, RNF187, RPS6KB2, TFAM, NDUFB7, AIF1, HLA-DRA, SEM1, HLA-C, CD74, RSL24D1, RPL26, YIF1A, UCP2, ITGAE, OTUB1, GNG5, SUSD3, ISOC2, TMEM126B, EIF1AY, HCST, KIF2C, ENY2, S100A11, MIF4GD, PHB2, FKBP3, RPS23, MRPL9, CALR, CENPH, MPP1, RPL28, TIMM10, ZNRD2, IMP3, TFPT, UQCRH, SSR2, ACTL6A, RPL26L1, ANXA6, ATP5MG, CASP6, NUDC, TRADD, NAP1L1, SMIM19, SLC25A3, CBX1, FUNDC2, POLR1H, EIF3M, ENO1, AURKA, BUD31, BCL2L12, YEATS4, LSM7, PSMA5, TMEM50A, PITHD1, ZDHHC12, TSTD1, RPS18, EXOSC8, GGCT, TPX2, LRR1, ATP5MC2, LAMTOR5, ATP5ME, COPS9, EIF2S2, HIKESHI, TXNDC12, MIF, ARL6IP1, GHITM, TKT, FAU, PSMA7, PSMB10, GLRX3, SUMO2, ARPC4, PSMB1, NONO, GNG10, TRAF3IP3, THYN1, APH1A, ICAM3, TSFM, CKAP2L, CSK, MRPL33, MCM3, ATP5PD, GON7, POLR3K, EIF3H, ICAM2, TOMM6, TIPIN, BANF1, HMGN2, TXN, HRAS, HSP90AB1, PFDN2, OCIAD2, NDUFB4, EIF2S1, TUBA1B, RBM42, RFXANK, MPG, CIAO2B, RHOA, XBP1, MAD2L1, RPLP1, PTMA, ATOX1, PRPF31, ATP5MJ, SNRPB2, ADSL, CSNK2B, CENPE, CCT5, PYURF, FDFT1, H1-10, NOP10, HLA-DPA1, DTYMK, PFDN4, PSMC2, PBDC1, MRPL47, ATP6V0E2, RBMX, SCAND1, NDUFAF8, SPDL1, LAMTOR1, POLR1F, JPT1, THOC6, CD3G, SSB, REXO2, ARLN, NDUFS3, CHMP5, SLIRP, PSAT1, ACAA2, MRPL17, MRPS18B, CBX5, C14orf119, HNRNPK, PSMC4, POP4, HNRNPAB, SAC3D1, RFC4, ARHGDIB, MRPL36, SUB1, COMMD6, DCTPP1, SLX9, RPS28, POP7, TRABD, LTAP1, STX10, ASB2, TBCB, WAS, TFDP1, POLR3GL, TADA3, NOL7, PSME2, MRPS15, TBC1D10C, MRPL21, ENSA, PSMC3, RPL6, RPL23, DNAJC19, ILF2, CST7, FAAP20, CAPG, PAXX, COX7C, UBE2L3, NUCLEOLIN, ATP5F1D, MAL, EIF3D, CBR1, ZNHIT3, HNRNPA3, DBI, AURKB, RPL5, NASP, CHURC1, CCT7, RBM8A, SERPINB1, ASF1B, RPL31, TMBIM6, PSMB6, DDT, DNAJC8, BCL7C, LSM5, NIP7, MRPS18C, NUSAP1, SYTL1, MAD2L2, TXN2, SNRPB, MYDGF, S100A4, TMUB1, LBR, ACADVL, DDX21, RPL41, AURKAIP1, HMGN4, HSP90AA1, CORO1B, NEDD8, ANXA2, MRPL28, MRPS34, CBR3, ERH, RPL27A, IGBP1, ELOF1, DRAP1, CD63, MRPL19, ANAPC16, TRIM69, RPL12, TUBB4B, DHFR, ECH1, POLR2K, ATP5MC3, GIMAP4, PAICS, SF3B6, HARS1, H2AX, RPS6, OST4, NPDC1, PSMB2, HLA-B, HIGD2A, CBX3, SNF8, MRPL52, UGP2, DYNLL1, PLP2, ISCA2, HLA-DQB1, RPLP0, GTF2H5, NDUFS5, GDI2, POLR2E, ERG28, SF3B5, COPS3, DBF4, LMAN2, SYF2, PPIL1, LY6E, PCMT1, CCDC167, CCNB2, PSMD9, STOML2, GMNN, PPM1G, PSME1, RPL13, UTP11, CNPY2, RPL36
